Paper: PMC9479196
Source: Rummagene, which extracts columns of genes from supplementary tables. Genes are given as human symbols even where the study used another organism, and not in the table's order.

Column: Table_1.docx-0-GSDMD
Caption: confirmed. We retrieved 81 protein-coding PRGs (Relevance Score>1) from the GeneCards database (https://www.genecards.org/) ( **Supplementary Table 1**)  Click here for additional data file
Genes (11): CARD8 CASP1 CASP4 GSDMA GSDMB GSDMC GSDME GZMB IL1B NLRP1 NLRP3

Column: Table_1.docx-0-PTEN
Caption: confirmed. We retrieved 81 protein-coding PRGs (Relevance Score>1) from the GeneCards database (https://www.genecards.org/) ( **Supplementary Table 1**)  Click here for additional data file
Genes (11): ADORA1 ADORA2A ADORA2B ADORA3 CAMP GBP5 METTL3 MRE11 PARP1 PECAM1 TRIM31

Column: Table_1.docx-0-NAIP
Caption: confirmed. We retrieved 81 protein-coding PRGs (Relevance Score>1) from the GeneCards database (https://www.genecards.org/) ( **Supplementary Table 1**)  Click here for additional data file
Genes (11): APIP CASP3 CASP6 DDX3X DHX9 FOXO3 HMGB1 IL18 NLRP9 TREM2 TXNIP

Column: Table_1.docx-0-GBP1
Caption: confirmed. We retrieved 81 protein-coding PRGs (Relevance Score>1) from the GeneCards database (https://www.genecards.org/) ( **Supplementary Table 1**)  Click here for additional data file
Genes (11): AGER BRD4 CPTP CRTAC1 GJA1 NEK7 NFE2L2 PRDM1 TP53 UBR2 VDR

Column: Table_1.docx-0-TET2
Caption: confirmed. We retrieved 81 protein-coding PRGs (Relevance Score>1) from the GeneCards database (https://www.genecards.org/) ( **Supplementary Table 1**)  Click here for additional data file
Genes (10): APOE CD274 CEBPB CTSV EEF2K FGF21 NFKB1 P2RX7 SDHB UTS2

Column: Table_1.docx-0-BSG
Caption: confirmed. We retrieved 81 protein-coding PRGs (Relevance Score>1) from the GeneCards database (https://www.genecards.org/) ( **Supplementary Table 1**)  Click here for additional data file
Genes (10): ELAVL1 HDAC6 IL32 IRF3 MALT1 MST1 PRF1 SQSTM1 STK4 ZDHHC1

Column: Table_1.docx-0-GZMA
Caption: confirmed. We retrieved 81 protein-coding PRGs (Relevance Score>1) from the GeneCards database (https://www.genecards.org/) ( **Supplementary Table 1**)  Click here for additional data file
Genes (10): AIM2 CASP5 CASP8 DPP8 DPP9 NLRC4 PYCARD STING1 TFAM ZBP1
